Source: Rummagene, which extracts columns of genes from supplementary tables. Genes are given as human symbols even where the study used another organism, and not in the table's order.

Genes (20): COL3A1, TGFB2, FOXE3, SKI, PRKG1, SMAD3, MYH11, MAT2A, ACTA2, SMAD6, MFAP5, TGFBR2, ELN, TGFB3, MYLK, LOX, SLC2A10, FLNA, FBN1, TGFBR1
Column: ACTA-90-53.nxml--Gene
Caption: large vessels typically have autosomal dominant inheritance with reduced penetrance and variable expressivity (23) (**Table 2**)  Genes associated with various forms of aneurysm of large vesselsAAT6EDSVASCADCL1Marfan syndromeAATAAT11AAT10AAT9AAT4AAT7AAT8SGSATORSLDS3LDS4LDS5LDS1LDS2

Genes (15): TGFBR2, MFAP5, TGFBR1, SERPINA1, PRKG1, SMAD3, COL3A1, LOX, ELN, MYLK, MYH11, SLC2A10, TGFB3, TGFB2, FOXE3
Column: ACTA-90-53.nxml--Disease

Paper: PMC7233642
